Paper: PMC8787201
Gene lists read by software from the paper's tables and supplementary files (Rummagene). Names were converted to human gene symbols, whatever the organism studied; row order is not kept.

Column: Table5.DOCX-0-Gene
Caption: Click here for additional data file
Genes (301): RUSF1 FSCN2 ZNF619 FAM184A CTAG1B ZZEF1 USP46 SERGEF SYNRG GPR78 CCNYL1 CAMSAP2 PRKCG ARRDC2 MPL TMTC2 KCNIP2 FZD5 VAT1 STK24 KCNJ10 SEPTIN5 ZFHX3 GABBR2 MUC5B VTI1A NCKIPSD RNPEP SMARCA2 FMNL1 TENM4 MLLT10 C11orf68 FRMD7 KCNK6 GKAP1 SEC61A1 DHODH DAAM2 NTN1 ENO4 ALOX12B ZFP41 MAP3K10 CREB3L1 CPNE9 C16orf89 NOSTRIN KLF16 NEDD4L ALMS1 PRSS57 KLHL6 PXMP4 LRRC10 EXOC3L1 TEX15 DRC9 PTCHD3 RTL1 DDI1 KPNA6 PRRT3 MUC2 ELL3 CYTH4 HIF3A KAT2B PLPPR5 E2F6 LRRIQ1 TPBG TAS1R2 WWOX YWHAB HIVEP3 NAP1L1 MCF2L CPA1 TIMP2 RDH11 WSCD2 RENBP LRRC34 RALA ESRP2 LAMA4 WWP1 ISLR PIAS2 SMOX TEX261 MICAL1 STARD9 LGR6 CNGA2 ZNF497 VSIG10L MGAT5 P3H4 GDF11 CPLX1 LILRB1 TRAF7 ANKS6 IFRD2 FGD2 SLC35C1 CELF5 CNTNAP2 CECR2 TMPRSS13 CNBP TRIM47 GP5 HGSNAT MARK2 ARNT CLCN1 POLRMT CCDC92 DCAF10 RHBDL1 KCNQ3 LILRA6 SART3 MTOR VPS52 ZC3H4 NADK NOM1 AQP2 MROH7 GPR179 CRIP1 TECPR2 IL22 LILRA5 NLRC4 ZFYVE1 SYNE1 TM9SF4 FHL5 FDX1 TEKTL1 PHF13 USP22 APOOL FOXO3 MDN1 UCK1 HCN4 HNRNPA0 SLC6A9 UBP1 SERPINB9 ARHGEF10L HOXB2 SGIP1 GRIA4 HCLS1 HTR7 TRERF1 RNF167 CTAG2 TRPC1 CHRD LIAS DGAT1 GHDC TBX5 GNB5 FXYD3 ADGRG4 BMAL1 SLFNL1 ANKUB1 ERP27 HOXB8 CTDP1 FAT2 PHOX2A NKD2 WNT8A ADAMTS1 EPB41L4A PRKCH SLX4 DPF2 GPR85 UFD1 ANKZF1 AGFG1 SNX24 CHRNA2 ZNF552 ZCCHC12 VWA7 VAV2 NFASC UBXN10 CACNG8 RELL2 SAV1 SLC30A3 TRABD2B ZNF831 LTBP3 ESRRA LAMC2 MAPK8IP3 ANKRD17 ST18 PLEKHF1 LYPD3 HAMP HEMK1 CCDC83 SBNO1 LRRC28 PRICKLE4 CDC34 ZBTB20 NMD3 MUC16 FBLN2 TRIM37 IKZF3 TMEM200B SDK2 GIPR SPTB LIMD2 FAM163A URGCP PHLPP1 LILRB3 DUSP29 SLC35A2 EZR CDH26 TMEM71 ITGB3 DDR2 TOM1L2 LRRC27 KDM6B DIS3 CASR SV2A CLCN4 TSKU ARFRP1 GARRE1 COL4A4 PLEKHM1 SCAPER KCNS1 DHX9 RESF1 SEPTIN8 RRAGB NCOR2 TPPP MFRP WDR73 C1orf226 PMVK TM2D1 GLYCTK TEP1 MYO18A IBA57 TLCD2 EMILIN1 EPB41L1 MEIOC PHTF1 SSMEM1 PKN2 CFAP46 N4BP1 NFAM1 LYL1 LILRB2 DYRK2 CD177 EPHB2 PNMA2 DAPK3 CLDN15 PFKFB1 CASC3 MDGA1 TNS2 SAFB CIDEB SFSWAP SLC16A7 CORO6 MORC2

Column: Table15.DOCX-0-Gene
Caption: Click here for additional data file
Genes (51): ZIC3 DLX6 NKX2-3 TSPYL2 ZNF367 CCDC177 GBX2 DGKI POU3F3 SLC24A3 CHD3 ATOH8 IRX2 JUND HTT FOXG1 ZNF703 FMNL1 FBXL17 IRF2BPL MNX1 MMP24 IRS2 FOXF2 NANOS1 SOX12 GABBR2 UNCX ZNF839 CEBPA GPR88 TGFBR3L DMRTA2 FOXD1 SP8 SKOR2 SOBP SOX21 ZSWIM6 FOXE1 LCORL TRIM67 ZIC5 LOXL1 LTBP1 ARX LHFPL3 ZCCHC2 GPR150 CASZ1 MECP2

Column: Table11.DOCX-0-Gene
Caption: Click here for additional data file
Genes (17): GTF2E2 RIMS4 ASH1L MAST1 CPT1A ARK2C BTF3L4 SCAP RNF220 GRIN1 SPEN C2CD4C MPRIP SEPHS1 MEMO1 ABCC1 EGLN1

Column: Table6.DOCX-0-Gene
Caption: Click here for additional data file
Genes (208): PTCHD1 SLC2A12 RAB3IP DOK6 MYO5A ZDHHC15 ESCO2 TRARG1 CCND1 SSX4 IGLON5 INHBA KIAA1549L NCK2 CLIC6 CARNS1 CNTNAP5 NEUROD2 VSNL1 RCVRN CDIN1 POU4F2 ZFP92 SSX1 USF3 ZC3H12D ITGAM RSPO1 ZEB1 ERP27 ZNF529 PRKCI PPARA DELE1 FREM2 SACK1C LMOD3 DPYSL5 SRGAP2 ARHGAP35 CDKN2B EDA2R RALGAPB DOCK1 SEMA6A FOXI2 LCN12 FLVCR1 DDHD1 MCM8 SLC31A1 ZRANB1 TXNL4B CHRDL1 WNT4 GPR173 CYP4V2 CAMTA1 CDH6 DNAJC15 FLRT2 VGLL3 GPATCH2L MNT UBN2 CPPED1 TSTD3P CDK13 ZDHHC3 KAT6A CDON EOGT MAP3K2 DRC5 SAMD12 PLEKHA6 SAMD9L NR4A2 PPP2R1B KATNAL1 CDH12 CHST11 MARCHF4 GPBP1L1 RPH3A ST18 SNAI2 CAMK2N1 STXBP6 FAM117B TMEM150C MEGF8 KCNK10 IGF1 RBBP9 DNAJC6 SRD5A3 SLC23A2 SLC9A8 CACNA2D2 SMAD4 THSD7A STXBP5L CRACD HPS3 SDK2 ARRB1 JAKMIP2 CNGA4 KCNIP3 HS6ST3 FLNC NOS1 FAM163A ARID3B GABRB2 GRID1 XG SSX5 CREB3L2 LPP MAP2 CRHBP GABRB3 SPN CABP4 DGKG JARID2 GIMAP1 SNX2 AMER1 ZNF618 NAV1 TRAF3IP2 SIN3A SEMA5B KCNJ15 SLCO4C1 AMOTL1 P3H2 TMEM35A DMD E2F8 XRCC1 NLK SIGMAR1 RGS4 SHB CALCOCO1 FAM167A EHD3 SLC43A3 MYLK4 LYRM7 MAF KCNQ3 SPRY4 NCAM1 ZSWIM1 ZNF382 GPR83 APBA1 RIMS1 LMX1B HS3ST4 MGRN1 MEF2C TRIOBP GNE ANK1 KLF7 GLYR1 DCX ARHGEF9 TMEM130 PIK3R5 GLP1R MXD1 SH3TC2 CD93 VAMP4 LHFPL5 TIPRL LRTM2 FUT9 LRP2BP CD22 ENPP5 REEP5 SENP1 GRIA4 LRATD1 IPO9 SPTLC3 ANKRD42 IGF2 CACNG2 ANO8 SSX4B GRIA3 EN2 SLITRK3 EFNB1 GYPA ZNF655 RAB7A IFFO2 FBRSL1

Column: Table10.DOCX-0-Gene
Caption: Click here for additional data file
Genes (11): MNX1 DLX6 ZIC5 NKX2-3 IRF2BPL ZSWIM6 CASKIN1 DMRTA2 ZNF703 FOXE1 FOXF2

Column: Table8.DOCX-0-Gene
Caption: Click here for additional data file
Genes (13): SKOR2 HTT GSG1L CTNND2 SOBP HCN2 TGFBR3L CEBPA CHD3 JUND ARX SLC24A3 DGKI

Column: Table14.DOCX-0-Gene
Caption: Click here for additional data file
Genes (9): BCL11A GNB2 BCL2L11 WBP4 NDRG3 SMAD9 KIF3B SBF1 RHOT1

Column: Table7.DOCX-0-Gene
Caption: Click here for additional data file
Genes (33): ZNF367 LTBP1 IRX5 FOXD1 GPR150 ZCCHC2 SOX21 LHFPL3 LCORL ATOH8 UNCX HOXA13 FOXK1 ZNF839 SOX12 TSPYL2 CASZ1 HOXA2 POU3F3 NANOS1 IRX2 SP8 FOXG1 TMEM121 TPRN FAM117B GPR88 IRX4 GABBR2 LOXL1 FBXL17 MECP2 IRX3

Column: Table9.DOCX-0-Gene
Caption: Click here for additional data file
Genes (9): MMP24 TRIM67 CCDC177 SKIDA1 FMNL1 GBX2 IRS2 ZIC3 MEGF9

Column: Table12.DOCX-0-Gene
Caption: Click here for additional data file
Genes (11): USP25 ANKRD13D RGP1 PGCKA1 CA10 HS3ST4 UBE2R2 DISP2 JARID2 ABCD3 ANKH

Column: Table13.DOCX-0-Gene
Caption: Click here for additional data file
Genes (14): MTHFD1L RPRD2 GSK3B USP7 FAM50A MSI1 AFF2 NCKAP1 THOC7 TCEA1 MAP2K3 CUL3 UBTF ZNF219
